Source: Rummagene, which extracts columns of genes from supplementary tables. Genes are given as human symbols even where the study used another organism, and not in the table's order.

Genes (8): CPN2 RGL3 MYOM2 PARP12 DHX32 FUBP1 ABCB11 OTOG
Column: biomedicines-12-01261.nxml-Table_3-Gene_Symbol

Paper: PMC11201658
